Source: Rummagene, which extracts columns of genes from supplementary tables. Genes are given as human symbols even where the study used another organism, and not in the table's order.

Genes (6): ADRA2A, ATF7IP2, GPAM, GTF2I, GTF2IRD1, MYC
Column: Table2.XLSX-S2_Table-Unnamed_5
Caption: the identified significant SNPs were obtained based on the swine genome assembly 10.2 (Table **S2**)  Click here for additional data file

Genes (5): ADRA2A, GPAM, GTF2I, GTF2IRD1, MYC
Column: fgene-08-00194.nxml--Nearest_Candidate_Genec
Caption: × 10−4 and 1.05 × 10−4 for PU and FI, respectively. A total of 1**2**  All significant SNPs for piglet uniformity and farrowing intervalLOC100738627/SMAD7, LIPG, ACAA2GTF2IRD1GTF2ILOC102157744LOC102162346/UBTFL1ATF7IP2/EMP2MYCADRA2AGPAM

Paper: PMC5712316
